Paper: PMC7092566
Gene lists read by software from the paper's tables and supplementary files (Rummagene). Names were converted to human gene symbols, whatever the organism studied; row order is not kept.

Column: 12885_2020_6737_MOESM4_ESM.xlsx-SubT3-Supplemental_Table_3_398_genes_that_distinguish_BRAFV595E_and_BRAFwt_tumors
Caption: up- and 2263 down-regulated. Using the same metrics, BRAFwt tumors were differentially expressed at 372**4**  Additional file 4:. Table S3. Genes that are differentially expressed between BRAFV595E and BRAFwt tumors
Genes (327): AANAT ABTB3 ACAA1 ACSM3 ACVR1 ADAMTS13 ADCY1 ADCY8 ADGRB2 ADGRL4 ADSS2 AGPAT4 ALDH1A3 ALOX12 ANKMY1 ANTXR2 ANXA1 AP3S1 AREG ARHGAP45 ASB5 ASGR2 B2M B3GNT7 BACE2 BAG1 BASP1 BEND4 BNIP3 BRSK1 C4A CAPN11 CAPN2 CAPS2 CATSPERD CBFB CCDC141 CCDC3 CCNA1 CCND2 CCR5 CD177 CD40 CD44 CD70 CDC25B CDCA7 CENPN CEP76 CFAP119 CFAP44 CFAP69 CFAP70 CGAS CHD5 CHEK1 CIRBP CLCF1 CLEC12A CLIP2 CLXN CNTNAP1 COL10A1 COL9A2 CPZ CRYM CYB5R3 CYBRD1 CYP4F22 CYTH4 DCK DGUOK DKC1 DMBT1 DNAAF11 DOK2 DPYSL5 DRC1 DRC10 DSCC1 DUSP6 DYM EFHD1 EIF5A2 ELK3 ENO1 ENPP5 ENTPD1 ENTPD2 EOMES ERRFI1 EVX2 EXD1 F2R FABP5 FAM110B FAM169A FANCC FANCD2 FANCI FANCM FBXL13 FCER1A FGF10 FGF9 FHL2 FLRT2 FOXC2 FOXN2 FRMPD1 FRZB GABBR2 GABRB1 GAL3ST1 GALT GATA2 GCNT3 GDNF GJB3 GJB5 GJB6 GLB1L3 GLIPR1L2 GLTPD2 GM2A GP1BB GPAT3 GPD2 GPRC5A GPX3 GPX7 HAT1 HAVCR2 HEMGN HERC5 HOGA1 HPGD HPX HRC HSD17B6 IMPA2 IMPDH2 INSL6 JAKMIP1 KAZALD1 KCNG3 KCNN3 KCNQ2 KCNQ4 KCTD14 KIF12 KIF20A KIZ KSR1 L1CAM LDLR LGR4 LGR5 LHFPL4 LINS1 LMNA LPAR3 LRIF1 LRMDA LRP8 LRRC56 LRRC7 LSAMP LTBP1 LTF MAGEL2 MAP2K6 MB MBOAT1 MELK MINPP1 MORN3 MRAP2 MRPS34 MSH2 MSRB2 MST1R MSTN MTCL1 MTFR2 MTHFD1 MTHFD1L MTSS1 MUC15 MYH2 MYH7 MYRF NAALADL2 NDC1 NPY NRCAM NTF4 NTN5 NUDT18 NUP93 OSBPL6 OSGIN1 OTULINL P2RY1 P4HA2 PARP15 PCDHGA5 PCNA PEX11A PFKFB4 PIK3R1 PKMYT1 PKP1 PLA2G4A PLA2G6 PLA2R1 PLCH2 PLEKHB1 PNPLA3 POU6F2 PPP1R13B PPP2R2B PRPF40B PRRG3 PSMG2 PTPRJ QSOX1 RAD51AP1 RBM11 REEP1 RNF152 RUNDC3A S100A8 S100A9 S1PR5 SAMD13 SAMD4B SBK1 SEC31A SEMA7A SEPTIN5 SERBP1 SGCG SH3BP4 SH3GL2 SHC4 SHOX2 SIRPA SIT1 SLC10A2 SLC12A2 SLC12A6 SLC16A1 SLC16A11 SLC16A13 SLC22A1 SLC2A5 SLC40A1 SLC6A11 SLCO2A1 SLIT3 SMIM30 SNAP91 SNX9 SOS2 SPINK4 SPTBN5 ST3GAL6 ST6GALNAC2 STK11IP SULT4A1 SUSD2 SYBU SYCE1 SYT1 SYT5 TDRD12 TDRD9 TEF TF TGM2 THEM5 TIMD4 TKT TLE2 TMEM200A TMEM229A TMEM64 TMTC1 TNFRSF19 TNNC2 TNNI3 TRAK1 TRAM1L1 TRIM22 TRPV6 TSPAN15 TSPAN33 TTC12 TUBA4A UBXN11 UPK1B VASP VGLL3 VIPR2 VMO1 VWA7 WBP1 WHRN WNT6 WSCD2 XAF1 YBX3 ZAP70 ZBTB7C ZC3H12C ZFP36L1 ZFR2 ZHX3 ZNF316 ZNF396 ZNF488 ZNF608 ZNF677 ZNF684 ZNF831 ZNF846

Column: 12885_2020_6737_MOESM6_ESM.xlsx-Sheet1-Unnamed_1
Caption: genes appear in all three studies, ignoring BRAFV595E mutation status. Of these (Additional File **6**)  Additional file 6:. Table S5. Comparison of gene expression values from previously published datasets
Genes (164): ACKR2 ACOT7 ACTC1 ACTN2 ADGRF1 ADGRF4 AGR2 AKAP5 AKAP6 ALDH3B1 ANKRD53 ANO9 AP1S3 APOBEC1 ATP2C2 B3GNT3 BCL2L14 BCL2L15 CACNA1H CALHM1 CAPG CARHSP1 CCNF CD55 CDC20 CDC6 CDH17 CDH26 CENPA CEP55 CHST4 CKM CLDN3 CLDN7 CLIC3 COL4A5 COL4A6 CRYBG2 CTSE DES DGKG DHCR24 DKK1 DLGAP1 DTNA DUSP4 E2F8 ECT2 EPCAM EPHA1 ERCC6L ESPL1 F2RL1 FAM13C FAM3D FGFR4 FLNC FOXA2 GABRP GALNT15 GALNT3 GCNT3 GJB4 GPR160 HASPIN HEPH HLF HORMAD1 IGSF23 IL17B ITGB6 JPH2 KCNE3 KCNJ3 KCNK1 KCNK13 KCNQ5 KIF18B KRT80 LAMB3 LIMS2 LIPG LYPD2 MACC1 MAL MAL2 MFSD2A MIS18A MMP9 MMRN1 MUC1 MUC20 MYBL2 MYBPC1 MYL9 MYOCD NCCRP1 NEURL1 NIPAL1 NIPAL2 NUF2 ORC6 PADI2 PARD6B PCDH9 PDE5A PDLIM3 PDZRN4 PGM5 PIGR PLEKHG6 PLPPR4 PNCK PRDM6 PSCA PTPRZ1 RAB19 RASL12 RELT RGL3 RGS6 RGS7BP RNASE1 RSAD2 S100A14 SBSPON SEC31B SEMA7A SLC2A4 SLC39A4 SLC4A11 SLC4A3 SMTN SNTA1 SOAT2 SORBS1 SORBS2 SOWAHB SOX9 SPEG SQLE ST8SIA6 STIL SYNM TAGLN TENM2 TENT5B TFAP2C TFCP2L1 TFRC TK1 TMEM106C TMPRSS11D TMPRSS11E TMPRSS13 TRPC3 UBE2C UBE2T UHRF1 UPK3A VGLL1 VTCN1 WWC1 ZBTB16
